Paper: PMC7145011
Gene lists read by software from the paper's tables and supplementary files (Rummagene). Names were converted to human gene symbols, whatever the organism studied; row order is not kept.

Column: pone.0230909.s003.docx-0-S3_Table_Zero-inflated_Poisson_model_Beta_coefficient_point_estimates_for_the_subgroup_of_patients_with_at_least_12_months_survival_time_n_324
Caption: was based on AIC and BIC alone. Results are provided in S42013S6 Figs and **S3**  Final zero-inflated Poisson model—Beta coefficient point estimates for the subgroup of patients with at least 12 months survival time (n = 324).(DOCX)  Click here for additional data file
Genes (5): BAG6, C6orf47, GPANK1, CLIC1, PRB3
